Source: Rummagene, which extracts columns of genes from supplementary tables. Genes are given as human symbols even where the study used another organism, and not in the table's order.

Genes (9): ABCB7, MT-ATP6, MT-ND1, MT-ND4, MT-ND6, PDHA1, SDHA, SURF1, TIMM8A
Column: gb-2001-2-6-research0021.nxml--Affected_protein
Caption: Table **1**  Selected mutations associated with human mitochondrial disordersND4ND1ND6ATP6PDHA1SURF1SDHATPDDP1ABCB7Paraplegin

Paper: PMC33397
